Paper: PMC12643496
Gene lists read by software from the paper's tables and supplementary files (Rummagene). Names were converted to human gene symbols, whatever the organism studied; row order is not kept.

Column: jciinsight-10-193054-s034.xlsx-SuppData_Table_1_clusters-gene
Genes (330): TPX2, TOP2A, CD83, PHKA1, IL1RN, EBI3, TM4SF1, NYAP1, FRMD4B, GBP6, RUMY4, IL1B, KIF20A, KIF1A, ASPM, GALR2, HRH2, DOK5, CLSPN, WFDC2, CDT1, KIFC1, SSTR2, CXCL8, IRF4, CCNB2, RAD54L, EREG, ZPLD1, RIMS2, TK1, IGLON5, PI3, FGF2, IL23R, PBK, DIAPH3, CENPM, IL23A, GINS2, P2RX5, E2F8, FLT1, TMEM54, NPTX1, CSF3, BICDL2, FOSL1, TTK, CDC45, NDNF, AIF1L, SPINK6, SERPINB7, IL21, E2F1, NAPSA, DTL, LAG3, KIF11, MT1H, SAA1, SIM2, POLQ, HCAR2, SPINT1, DEPDC1B, MCAM, GBP7, GPR84, SLC26A4, CCL3L3, CDCA8, BUB1B, ISM2, CHMP4C, H2BC9, TICRR, UHRF1, MYB, ELF3, SKA1, NOS2, CKAP2L, XIRP1, ETV4, PTGS2, SLCO4A1, KCNK5, CDH3, KIF18B, KIF23, GPR37L1, S100P, ANXA3, IRF8, TACSTD2, IL9, KIF18A, SLC7A5, MKI67, BUB1, F5, IL1A, LIPG, KIF2C, NIPAL4, IL17A, UNC13A, CDC25C, TNFRSF4, C2orf72, ADCY1, MRGPRX3, CDK1, DLGAP5, GLDC, RRM2, SLC8A3, NEK2, CHAC1, DNAH11, CCNE2, CTLA4, ZP1, TGFA, POU2AF1, IL22, BIRC5, IL2, MYO5B, TNFRSF18, VWA1, CXCL2, PPP1R1A, HAS2, GTSE1, IL12B, DDIT4, TMEM74B, IFNL1, CDC20, IL13, RND1, HAPLN1, BARX1, PACSIN3, INHBE, CDCA2, NCAPG, ABTB2, IL17F, EGFL6, KCNC3, STC2, IDO1, IL1R2, CCL17, SLC27A2, HBEGF, TM6SF1, DCLK3, SAPCD2, CCNB1, SKA3, CCL20, SPC24, SPC25, FBXO43, CEP55, IL12RB2, OSM, CDC6, HCAR3, KISS1R, NR4A3, COL7A1, DSCC1, NPW, PIMREG, MMP13, MAP3K15, GNA15, IL26, MT1G, PLK1, HLA-G, SLPI, SOCS1, COXFA4L3, EPB41L4B, DMC1, DEPDC1, WFDC10B, ACHE, FAM111B, BATF3, HJURP, CCNA2, TESC, ORC1, ESPL1, SLC8A2, ZBTB32, TREML2, AUNIP, TNIP3, CEND1, DUSP4, BEND5, LIF, CPNE6, CENPA, CXCL3, SLC7A2, IL10, RAD51, TROAP, STEAP1, MMP3, CSF2, PTGIS, SERPINB2, ANLN, SP6, OVOL1, SELE, CCL19, MEFV, UBE2C, CXCL1, LRRC10B, CES1, PYCR1, NLRP12, PCDH17, SPNS3, MCM10, TWIST1, CHST3, MELK, PKMYT1, KCNK1, TNFRSF8, IL36G, EHF, CA9, DUOXA2, HASPIN, CCL3, MFSD2A, S1PR3, FOXM1, POLE2, NEIL3, EXO1, CDC25A, NRK, RHCG, HMMR, ERCC6L, TEAD4, C6orf132, HOXB9, KNL1, GJC1, INHBA, RGS16, SAA2, IL2RA, STRIP2, HCK, CDH1, RRAD, ASCL2, KIF15, CHEK1, TRIP13, MT3, ADAMTS4, PCLAF, NDFIP2, TFPI2, IL11, ACOD1, ZWINT, KIF7, DUOX2, ZBED2, AURKB, UCN2, IL31RA, IFNG, CYP26C1, ICAM1, KIF4A, TOX2, GZMB, TEDC2, IL5, KIF14, DNAJC12, TNFRSF9, SHCBP1, MYO1B, ARFGEF3, KRT17, PDCD1, SNCB, TYMS, MGAT3, ESCO2, MEP1B, E2F7, GJA1, HSPB6, SGO1, HPDL, CXCL13, RIMKLA, ASF1B, ERC2, CXCR6, SH2D5, CXCL5, GJA4, MYBL2, LTA, HAVCR2, CDCA5

Column: jciinsight-10-193054-s034.xlsx-SuppData_Table_1_clusters-GOI_from_c4_5_6; jciinsight-10-193054-s035.xlsx-Fig3B-gene_id; jciinsight-10-193054-s035.xlsx-Fig3B-gene_name
Genes (28): CXCR6, IL12B, IRF4, IFNG, IL22, IL13, CCL19, TNFRSF4, IL10, IL2RA, IL21, PDCD1, CDK1, CTLA4, IL5, LIF, IL1R2, TNFRSF18, IL9, IL17F, IL2, CXCL13, LAG3, TNFRSF9, MKI67, IL17A, OSM, GZMB

Column: jciinsight-10-193054-s035.xlsx-Fig6A-gene
Genes (495): EPB41L1, TNFAIP8, HLA-DRB1, ITGBL1, SAMHD1, NMI, EREG, RAB3B, S100A10, RNF152, LBH, RAB27B, ADAMTS1, TNFAIP3, GREM2, TAP2, BMERB1, CDC42EP3, SERPING1, C3, ACTA2, NR2F2, NOTCH2, KITLG, FHL1, RECK, IL15RA, INSIG1, VCAM1, IGFBP5, GLIS3, NPR3, TYMP, ADAR, LMO7, HIPK2, CXCL11, SLIT2, GOLM1, IDO1, PLAAT4, C1GALT1C1, RCN1, VAT1, SOD2, IL7R, PAPPA, BTN3A3, SEPTIN11, ACKR3, NT5E, HLA-B, NNMT, BTN3A2, PLPPR4, KLHDC7B, C1R, CYP7B1, CKB, PDPN, IL32, CXCL1, OAS1, APOL6, FTH1, MX1, LRRN4CL, SLC15A3, P3H2, CEBPB, BASP1, CREB5, CCL7, SIRPA, STAT2, CXCL2, CMKLR1, FNDC3B, CCN2, PDGFRB, STEAP2, MEDAG, LMCD1, RNF114, NLRC5, PRSS23, FGF2, IGFBP3, FGF7, COL1A2, CCDC80, CLU, KCNE4, MAP4K4, HLA-C, SLC39A10, HAPLN3, ISG20, ICAM1, AKAP12, MAF, AMOTL2, B4GALT1, SESN3, SMAD3, TNFRSF10D, LGR4, ZNFX1, PTX3, SHISA5, ID3, STC2, ACSL5, XRN1, BST2, CAPN2, TIMP3, TNS3, CENPE, CD274, ACSL4, NCOA7, CH25H, TNIP1, TNFRSF14, ITGA6, ALDH1A3, EIF2AK2, CD109, VCAN, COL6A3, ISG15, HLA-A, CYB5A, AKR1B1, POU2F2, CYTH3, ITGB8, CEBPD, RSPO3, TRIM21, APOL1, APOL3, ATP13A3, IGF1, MAP2K3, SERPINE2, PHLDB2, IL1RN, SDC2, PABPC1, PRRX1, XAF1, LRIG1, SRGN, LOX, TUBA1B, PALM2AKAP2, PTGIS, ANKRD28, HES1, VIM, IFI44L, SLC7A8, ATF3, ADAMTS5, SQOR, EPAS1, ACAN, IGF2R, GCH1, ATP2B1, ZMAT3, C1S, GJA1, NAB1, ETV7, LMNA, GBP3, COL5A1, DNER, POMP, CITED2, ABI3BP, GALNT15, MXRA8, CUL4B, MAP7D3, CFH, PSMA3, TNFSF13B, IL33, RARRES1, CTSS, CYB561A3, C1GALT1, BDKRB1, NRP2, FAM177B, PENK, SLC7A2, UGCG, TRIB2, GBP2, PCNA, PSMB8, TMTC1, PLXDC2, FGF5, HLA-F, ADAMTSL1, TAPBP, EPSTI1, LAP3, IFIT2, MARCKS, SCRG1, CLDN11, SLC2A5, TGFBI, WARS1, SOX4, APOL2, NFKBIA, ELN, NUB1, SFRP4, RAI14, GFPT2, CAV1, SELENOM, ACTN1, CXCL3, TGM2, GJD3, GREM1, HLA-DRA, RELB, SECTM1, CD82, LIMA1, ADM, DDX60, CDCP1, ANK1, IFIT3, GBP1, SLC7A11, ALDH3A2, OXTR, CD74, DTX3L, UTRN, TRIM69, BTN3A1, SP100, TLR3, ANK3, F3, HLA-DPA1, CAVIN1, C5orf15, CLDN14, SLC43A3, RNF213, GBP5, CALD1, ZNF281, RBCK1, LUM, PRUNE2, CXCL6, CKAP2, IL6, C1QTNF1, JAG1, PDE5A, HAPLN1, DRAM1, CHMP5, PARP9, CCN5, PRG4, DSP, SCG2, IFI44, CAMK1D, JAK2, DST, CD40, CEMIP, CCN1, CKAP4, PLSCR1, DAB2, OAS2, PIM1, ROBO1, RIPK2, ADGRD1, DDX60L, CTHRC1, ALCAM, THY1, FGL2, COL1A1, STEAP1, NAMPT, CENPF, SLC5A3, ENC1, PARP14, TFRC, FYN, UACA, RSPO2, PCDH18, CXCL5, SEMA3C, NQO1, KCNMA1, GSAP, INHBA, MCL1, PTGS2, DNAJA1, IER3, LHFPL6, GSN, F2R, NIBAN1, PDZRN3, CFLAR, SNAI2, GBP4, PSMA4, IL1B, PTGES, TAP1, CAPG, HLA-DMB, TRIM37, RRM2, CCND1, ZC3HAV1, IFI27, WTAP, DPYSL3, PRDM1, ARL6IP5, RALGPS2, KLF7, ENPP1, MMP3, TRIM22, RCAN1, ADAM12, FAM180A, SLC30A1, MX2, SAMD9, TNFRSF11B, GALNT5, ARHGAP29, COL3A1, AHNAK, CMPK2, SLC2A12, CCL5, DKK1, PLOD2, ST3GAL1, STAT1, KLF9, PANX1, BIRC3, LMO4, NFIX, IFIT5, MMP1, ANKFY1, CA12, CREB3L1, OPTN, LACC1, WWTR1, SH3D19, ERAP2, HECW2, HLA-E, RND3, PRR11, MAN1A1, ERAP1, ANKH, AHNAK2, HSPB7, SNX9, SP110, TM4SF1, ARL4C, DDX21, PID1, ID2, QSOX1, CXCL10, PSME2, CHI3L1, PLPP3, AKR1C1, TNFAIP2, CXCL9, INSIG2, COL5A3, LTBP2, HIF1A, GNG11, PLEC, PML, TNFAIP6, HMGA1, PODXL, COL15A1, HMOX1, MT2A, TTC3, STC1, ASPM, NFKBIZ, SAT1, IL6ST, NREP, SCUBE3, PSME1, IFI6, PDCD1LG2, FAM111A, PSMB9, PCOLCE2, BTG3, BMP2, CHMP1B, CTSC, TNC, TFPI, IL4R, SLC11A2, TMEM158, SLC39A14, RBPJ, SULF1, VAMP5, C11orf96, BATF2, EMP1, IFITM3, NTM, SERPINB2, LAPTM4A, PMAIP1, THBD, MT1E, TWIST2, GLS, B2M, CTSO, SAMD9L, OAS3, TGFBR3, LIF, MT1M, IFI35, HELZ2, CSF1, BDKRB2, EFEMP1, RIGI, SGCD, CXCL8, TMX1, UBE2L6, TFPI2, FST, HLA-DMA, IRF1, MME, CCL2, ITGA1, WDFY1, IFIH1, FAM43A, COXFA4L3, MEIS1, WNT5A, POSTN

Column: jciinsight-10-193054-s035.xlsx-SuppFig5A-gene_id; jciinsight-10-193054-s035.xlsx-SuppFig5A-gene_name
Genes (9): IL5, GATA3, IL17A, IL13, RORC, TBX21, IL17F, IFNG, BCL6
